Paper: PMC5260040
Gene lists read by software from the paper's tables and supplementary files (Rummagene). Names were converted to human gene symbols, whatever the organism studied; row order is not kept.

Column: 13287_2016_465_MOESM5_ESM.docx-0-Anti-human_mAb
Genes (13): ANPEP CD34 CD44 CSPG4 ICAM1 MCAM NGFR NT5E PDGFRB PECAM1 PTPRC THY1 VCAM1
